Paper: PMC11097659
Source: Rummagene, which extracts columns of genes from supplementary tables. Genes are given as human symbols even where the study used another organism, and not in the table's order.

Column: Table1.XLSX-STable1-Unnamed_20
Genes (76): ABHD17C, AMBRA1, ANKRD36C, ASCC2, ASTN2, ATP2B1, C1orf87, CACNA1A, CAMTA1, CFDP1, CNNM2, COL4A1, DDIT4, EHMT1, FGF6, FHL5, FXN, HEY2, HPSE2, INPP5A, INPP5B, INSC, IRAG1, ITPK1, KCNK5, KIAA0040, KIF26B, LRCH1, LRP4, MACF1, MEF2D, MLXIPL, MPPED2, MRC2, MYO3B, NCOR2, NFIB, NKX2-5, NOL4L, NRP1, NSD1, ONECUT2, PABPC4, PDZRN4, PHACTR1, PLA2G4A, PLCE1, POC5, PRDM16, PTCH1, PTK2B, RAB3IL1, RABGAP1L, RBM20, REV3L, RNF213, RUNX1, SERPINA1, SLC24A3, SMG6, SNX24, SUGCT, SUGP1, TBC1D16, TGFBR3, THADA, TJP2, TMEM51, TRPM8, TSPAN12, YAP1, ZDHHC8, ZEB2, ZMYND8, ZNF462, ZNF474

Column: Table1.XLSX-STable2-Unnamed_19
Genes (44): ARHGEF38, ASTN2, BSN, CACNA1A, CACNA2D3, CFAP299, CPSF6, CSMD1, DAAM1, EPHA6, FBN2, FGF6, FHL5, FOXP1, GRIN2A, IRAG1, ITGB5, KCNIP4, KCNK5, MACROD2, MEF2D, MPPED2, NETO1, NLRC5, NPLOC4, NRP1, PHACTR1, PLCE1, POLR2A, PRDM16, PRLR, RAB3C, RBPMS2, RNF213, SEMA3A, SLC17A8, SLC24A3, SOAT1, SUGCT, TMEM51, TRPM8, WSCD1, WWOX, ZDHHC14

Column: Table1.XLSX-STable3-Unnamed_19
Genes (49): A4GALT, ABCA6, AKT3, ARHGAP24, ARID4A, ATXN2, CDK6, CFDP1, COPZ1, CPS1, EDEM2, EFEMP1, ETV6, F11, F5, FCGR2B, FER, FTO, GRK5, HSPA4, KNG1, MARK3, MLLT10, MTOR, NAV1, NPC1, OSGIN1, PLCE1, PLCG2, PLEK, PNPLA3, PROS1, PTPRR, RFTN2, SBNO1, SCARA5, SLC20A2, SLC35D2, SLC44A2, STXBP5, SYK, TC2N, TENT5C, TSPAN15, VWF, XXYLT1, YLPM1, ZFPM1, ZFPM2
